Paper: PMC2873396
Gene lists read by software from the paper's tables and supplementary files (Rummagene). Names were converted to human gene symbols, whatever the organism studied; row order is not kept.

Column: 1471-2407-10-181.nxml--Gene_name_Genomic_location
Genes (8): ALK DIABLO KNTC1 MEIS1 MPHOSPH9 MYCN RSRC2 ZCCHC8
